Gene lists read by software from the paper's tables and supplementary files (Rummagene). Names were converted to human gene symbols, whatever the organism studied; row order is not kept.

Genes (7): BACH1, BCL11A, ELK1, KLF1, KLF6, MYB, STAT3
Column: ijms-25-04263.nxml-Table_2-Target_mRNA

Paper: PMC11050010
